Source: Rummagene, which extracts columns of genes from supplementary tables. Genes are given as human symbols even where the study used another organism, and not in the table's order.

Genes (10): CXCL1, MMP3, TRAF6, CSF2, CXCL8, MMP1, MUC5AC, TRAF3IP2, CXCL2, IL17C
Column: main.nxml--Name
Caption: changes in coinfection of MG and E. coli. The primer sequences are shown in **Table 1**  Primers used in qRT-PCR analysisIL-17CCIKSTRAF6AP-1CXCL1CXCL2CXCL8GMCSFMUC5ACMMP1MMP3C/EBPβNF-κB

Paper: PMC7647907
